Paper: PMC11706450
Source: Rummagene, which extracts columns of genes from supplementary tables. Genes are given as human symbols even where the study used another organism, and not in the table's order.

Column: ppat.1012786.s011.xlsx-Tabelle1-Unnamed_1
Genes (1162): CTNNAL1, KANSL1, ECSIT, DNM1L, TNFSF10, IP6K1, FGF7, NUMB, MTOR, SENP2, RNASE7, IKBKB, IP6K2, TIRAP, UBD, MERTK, IFNA10, COPS8, CLEC6A, PRKX, AMFR, AHR, EDIL3, HAMP, PELI1, MUC1, BTN3A1, CARD9, LRRK2, CCR7, ATP5PO, MKNK1, EIF4G2, TOMM70, OAS3, DAB2IP, AGER, MT2A, ITPR1, IL1B, WNT2B, CCL5, TRIM26, PRKCD, CFB, VPS45, SREBF2, DHX9, FZD1, E2F1, NCAM1, DDX21, NEDD4, IFNL2, NFKBIZ, CACTIN, EGR1, TIFA, IKBKE, PIAS3, AAAS, TLR3, MICB, RPS27A, SRC, DICER1, NAIP, PURA, C3, TRIM35, AKT1, PSEN2, CDK6, TLR9, NUP188, C1QA, EFNA1, LY9, NFIL3, TREML4, CMA1, IL2, IL18R1, TRIM34, TRAF6, KITLG, CCR4, CTSL, ELAVL1, RFTN1, MAPK9, MARCHF5, CYLD, ARL17B, UBB, CORO2A, IRF2, IFNA16, IFRD1, NLRP4, THRB, HDAC11, TRIM31, LY96, GLRX, CAV1, IKBKG, IL32, MAP3K5, GSK3A, CHUK, IRAK3, TET2, SIGIRR, APOBEC3B, PIAS2, MMP9, AMACR, CASP10, TANK, RAD21, TNFSF9, MAP2K2, PTGS2, LRRFIP2, USP7, CNOT8, AIRE, ACKR2, TRIM42, TRIM24, ADAR, SEC13, APCS, SIAH2, RORA, PTGES, CXCL2, PPARGC1A, RNF31, HAVCR2, NUP98, CEACAM1, AKNA, CAMK2A, SOCS5, C5, WNT9B, TOMM7, KPNA2, IRX3, CARD6, TSC1, NUP153, IFNA17, DMBT1, TRIM21, HSPA1A, TRIM8, NLRP12, ZFPM1, IL1R1, JAK3, CEBPE, PPP3R1, SAMHD1, DR1, NLRP6, OTUB2, RNASEL, S100A9, TICAM2, PTK2, TRIM13, NUP37, SIGLEC5, IL7R, KDM1A, CALCA, IRAK2, PLSCR1, SMAD7, SIGLEC9, ATG16L1, NR4A3, TECPR1, SMAD3, CXCL12, GPR33, TRIM5, GBP2, CGAS, CYBA, EPS8, PLCG1, SOCS6, DEFB4B, EIF4A1, IRAK1, MAP2K1, RIGI, PPP4C, ICAM5, LPCAT2, USP2, NUP160, HP, SLC22A3, IL31, SLC22A31, NRAS, ZMYND11, RIPK2, HSPD1, RUBCN, IRF4, ANXA2, IFNA21, NOTCH1, SP100, DYNC2I2, IL17A, PTX3, G3BP1, SLC6A20, CYP4B1, PLK1, EDN1, DEFB103A, EIF4E, EIF4A2, CARD18, TRPM2, CCR3, TRIB3, TAX1BP1, GJA1, TREML2, CIITA, FPR2, RHEB, CAMP, NLRP1, CTSB, TRIM48, HLA-E, CFH, CCNT1, DEFA5, UBE2W, LGALS1, DDX3X, TAC4, CTSK, REL, COPS5, C2, NUP107, RACK1, UCHL1, HNRNPL, TNIP1, TRIM25, TRIM71, KLK1, C1S, PPARGC1B, HCN3, HIF1AN, WNT3A, DEFB4A, NUP205, LGALS9, SNX27, RAE1, TRIM47, VDR, RAC1, TRAIP, NUP58, CSF2, OAS1, CXCL8, AP3B1, PIK3AP1, MAPK14, UBE2L6, PACSIN1, CD63, MTA1, CXCL9, TRIM32, PRKRA, VASP, TNIP3, SLX4, IFNA13, TRIM65, RANBP9, LEP, MFN2, IL2RG, DOK3, PIK3CB, PRKDC, LILRA2, MMP12, DHX36, MAP2K6, HMGB2, KPNA1, PML, RNF135, THBS1, MAPT, DCN, STUB1, MAPK1, STAT3, TRIM17, PELI2, PIK3C3, CARD16, MID2, CCL17, GZMM, STAT4, TRIM27, CREB1, CDK9, ITGAX, CD300A, LGALS3, MAP2K4, CD37, PARD3, TLR6, TCF4, RAC2, AAMP, C7, CRHR1, NUP50, IFIT2, MAP3K7, RPL24, GLI1, SLAMF1, ETS1, ELF5, RNF125, SKP2, PLTP, PKLR, VCAM1, IFIT1, BID, HRG, SPHK1, DEFB103B, RB1, MAPK3, SIRT1, RGS2, TNFRSF1B, ANKRD17, OASL, DCD, AK5, CLEC4D, PLG, EIF4E2, SERPINB9, MX2, ITGB3, IL10, ARG1, AIMP1, KPNA5, ADCY8, FPR1, NR3C1, CCR6, VLDLR, TRAFD1, FCN1, CXCR2, PDCD1LG2, CEP97, NUP54, FOXG1, ATF3, EIF4G3, ITPR3, PPP1CA, RARRES2, ILF3, CD44, PIK3CA, BDKRB2, SPI1, CCNA2, NOX1, RAD23A, C9, STAT1, IL36R, SOCS2, HACE1, C6, NLRP8, TNFAIP3, SFTPA1, WDR62, KPNA7, VEGFC, S100A8, ZBP1, KPNA3, CTSH, GBP1, TNFRSF13B, PTK2B, BTN3A2, ZBTB11, NUMBL, SARM1, SLAMF8, HMGB1, ACSL6, ABL1, ADGRE5, ANO6, FANCC, RHBDF2, TRIM37, IL37, CTSD, NLRX1, CTSG, ZBTB16, HOXA9, DPP9, CCDC88A, TRIM55, SNAP23, MAP3K12, TNFRSF18, HMGB3, ARHGEF38, IL1R2, FUT2, FLNA, AQP3, MRGPRX2, CYTIP, HIP1, SIGLEC6, GBP4, BIRC3, IRF3, SLC2A11, TRIM56, CAMK2G, NUP88, WNT3, POM121C, CCHCR1, ELOC, GRK5, HMOX1, MS4A8, DHCR24, IFIH1, FLNB, PGLYRP1, GSK3B, ITCH, IL22, C8G, IFITM3, DLX3, TRIM38, AZI2, RGMB, SMAD4, DDIT3, MASP1, RPS6KA4, SQSTM1, SIGLEC10, CXCR6, ICAM1, TRIM2, PQBP1, IRF6, ISG15, COX5B, TRIM45, CTLA4, TYK2, NFE2L2, MAVS, IFITM1, CCDC171, NLRP5, NUP214, JAK1, TLR7, BGN, IRF2BP1, IL13RA1, ISG20, IFNL3, KIR3DL2, TMPRSS2, SUGT1, CNPY3, RASGEF1B, MAP3K4, RIPK1, IRAK1BP1, INPP5D, DUSP16, EPOR, TNFRSF12A, COLEC12, KHSRP, PTEN, NOD1, CD200, IL12B, GBP7, CXCR3, IL1RAP, FADD, APOH, MFN1, YY1, IFNA6, USP18, NUP62, IFI27, RPS19, RUSC1, DEFA6, MFF, BCAR1, IL23A, NOX4, CFTR, CD300E, CRP, NTN1, CFP, LGALS2, XAF1, C1QTNF3, IL10RB, ITGA3, EIF4G1, TRIM49, YWHAE, PROCR, OPTN, ABCG1, LCN2, ANXA1, GNAI3, LAIR1, SUMO1, B2M, RAB2A, TRIM14, SIAH1, MAPKAPK2, STING1, FOXP4, USP4, TRIM6, RICTOR, DUOX1, CASP7, ELP2, DLK1, PLAUR, PIAS1, NLRP10, P2RY14, HERC5, NOD2, CD274, EIF4A3, CD180, ITGAM, NXN, OLFM4, C5AR2, C1QBP, SMARCA4, PCBP2, IFI16, CLEC4C, GATA4, TRIM22, UBQLN1, PDE4A, FLI1, IL21, UBC, IFNA2, NCKAP1L, IRF7, TLR4, RORC, TRIM15, ICOSLG, BIRC2, ARHGAP15, IL33R, IFNA5, PPM1B, ERN1, MYH9, MUC20, NAPSA, TMED7, PRKCA, PLXNA4, P2RX7, NLRP13, UNC5CL, MX1, ELANE, FSTL1, NFATC3, TRIM23, UBE2E1, BCL10, SCAF11, PRKN, PPP3CA, PYCARD, NUP210, FOXO3, ZBTB7A, FREM1, NLRP2, MST1R, TNK1, HSPBP1, TUFM, PRMT1, RPS6KA5, CTNNB1, ORAI1, OTUD5, LILRA4, DDX41, SREBF1, TRIM66, CASP8, NAMPT, IFNGR2, SDC4, ATG5, ATG9A, BCL2, ITGB1, EGFR, SELENOK, PGLYRP4, GP2, SLC39A8, FSCN1, RAVER1, EHMT2, C1QC, TIPE2, MALT1, FOXA2, PSMA7, SYP, NPNT, FOXA3, F11, TICAM1, IRF1, TP63, CD46, RBCK1, SIGLEC11, PLCG2, LGALS4, MARCO, ZGLP1, STAT5B, OTUD7B, CD14, EIF2AK2, HDAC2, ANXA4, DEFA3, IFI30, ANAPC4, HRH4, SFTPD, PIAS4, TRIM62, TRIM58, MAPK8, TRAF3, IFNG, F2RL1, PROS1, HIF1A, CD300LF, CCL2, ABCA1, SYK, IL4, CDKN2A, IFNA4, CISH, PSMB8, ARRB2, NLRP9, DEFB1, MID1, CLEC9A, RAB11A, SIGLEC7, TLR2, WFDC12, DDX1, MUC5B, TAB2, SIVA1, TRIM7, NUP155, YJEFN3, IFNA8, PTGES2, IL2RB, PRKACA, HSF1, LGALS8, CBL, CEBPB, DOCK2, GRN, NFKBIE, ZBTB32, SRXN1, IFITM2, NFKB2, C4A, SERPINE1, CD209, IL27, IL13, SMAD6, FLT4, MAP2K7, NFATC2, C8B, RCAN1, AKAP10, NLRC4, NLRC5, INSIG1, DUSP10, PMAIP1, C4BPB, TRIM10, STAT5A, RNF5, CD5L, MAP3K3, TRIM3, PLEKHA4, DHX58, SIGLEC1, ACE2, LAT, TNFSF11, SIGLEC8, ARF6, SLC15A4, PSMD3, RETNLB, PDE12, GRK2, CYBB, ATG12, ASCC3, CLTC, PTMA, AIM2, CASP6, SOCS1, TXNIP, TSC22D3, MIF, FFAR2, C3AR1, RIPK3, TRIM61, C4B, CR2, NR1H2, CAMKK2, TRAF2, IFIT5, XBP1, SACM1L, TP73, ARIH1, SPINK5, TLR5, SMARCA2, ADAM10, IL6, IFNA14, HSPA14, AICDA, PLEC, SIRPA, BIRC5, MEFV, NR1H4, KAT2B, AIP, MAP2K3, MAP3K8, C5AR1, CIB4, FXR1, C8A, KPNA4, IRAK4, XRCC5, RSAD2, IL18, ADRB2, F2RL2, ZC3H12A, TAB1, ATF4, DUOX2, VENTX, TRIM50, PTCH1, BTN3A3, DUSP1, CNOT4, ELF4, TRIM68, DDX60, ELMOD2, JMJD6, LRRFIP1, ARHGAP27, GBP6, PSTPIP1, CXCL10, C1QB, GATA6, PKN1, UBA52, GSTP1, HMGN2, GBP3, NEU1, PTPN2, GBP5, REST, LGMN, OTUB1, SERPING1, EGLN2, NDC1, ATF2, PTPRC, CHGA, SEH1L, NUP43, ABO, RELA, CAPRIN1, ELF1, TRAF5, CLEC1B, SLC2A5, UPK1A, TLR8, PDCD1, IL17RE, CLEC4E, TRIM46, MAFB, IDO1, CASP1, ANGPT1, FCGR1A, TLR1, PCBP1, BST2, TMEM65, APOBEC3G, TNFRSF9, MAP3K14, CEACAM8, THBS3, TYRO3, XRCC6, TNFRSF1A, PGLYRP3, PI4K2B, SMPDL3B, SMARCE1, CXCL11, HRAS, GOPC, CLEC7A, DEFA4, C4BPA, MYD88, ZBTB7B, IRF9, IL1RAPL1, BMX, TRAF1, ITGB2, IFI6, GNB2, EIF4E3, NUP133, UBA7, IFNAR2, NUP35, ZC3HAV1, TREM1, UBE2N, TNF, PRTN3, RUNX3, PELI3, STAT2, XIAP, POM121, IL15, OAS2, BCL2A1, S100A12, APOBEC3A, DDX60L, CAMK2B, TLR10, LTB4R, LST1, PIN1, CXCR1, FBRSL1, PLA2G4A, IL5, HSP90AA1, NR1H3, C1R, FCN3, MMP7, CAMK2D, UCP2, MBL2, NFKBIA, PTPN1, CASP4, NUP42, PLA2G2A, IL17F, CD8A, NLRP11, TBKBP1, MAP3K1, PPP1CC, EFNA4, CEBPD, RNF41, APOBEC3F, IL12A, F2RL3, AHSG, KPNB1, ULK1, IFNGR1, TRIM63, ITGAV, TREM2, NKIRAS1, TPP2, PPARG, NLRP7, IL9, NUP85, TBK1, SCARF1, IL33, GNAI2, NFKB1, PTPN6, RCOR1, HDAC1, SNCA, ABCE1, NKIRAS2, IFNB1, BTK, IFI35, SPP1, CD1D, IFNA7, IMPDH2, PTPN11, STMN1, STAP2, DHX33, NFKBIB, NFAT5, STIM1, KCNJ8, TRIM28, IL1A, LYN, RGMA, CD36, CFLAR, LZTFL1, FCN2, TRIM67, HSP90B1, TRIM9, S100A10, SIGLEC15, NLRP14, NOXA1, NUP93, CXCL14, CCL1, ERAP1, PGLYRP2, SPON2, ZFPM2, NRIP1, TRAT1, TOLLIP, AXL, MOV10, BCL3, TRIM29, UNC93B1, SCARB1, RPL19, TAB3, SOCS3, TRIM36, WAS, F2R, RXRA, JAK2, CTCF, TPSB2, MUL1, ZKSCAN1, MAP1LC3C, DEFA1, GPSM1, TRADD, PPIA, ACAP1, MLST8, SLAMF9, IRF8, TCF7L2, SHARPIN, KDM4A, CALCOCO2, MASP2, IFNL1, RAG1, BPIFA1, IL22RA2, JUN, ATP11A, EFTUD2, SCAMP5, NOTCH4, GAB1, IRF5, CTSS, SCN5A, GAS6, CXCR4, BECN1, SFTPA2, IL6ST, IL17C, MUC4, IFNAR1, TP53, PRKCE, NLRC3, TPST1, IGF1, BCL11A, IL25, NOS2, LTBR, IL19, JAM3, MSR1, LY86, IFIT3, IGF1R, CSF2RB, IFNA1, VEGFA, NFATC4, PIK3R1, ING4, CALM1, SLAMF6, NXPE3, ADIPOQ, STAT6, CD27, APOA1, SH2D1A, ACHE, FBXW5, AVP, ELOB, TRPV2, UBE2V2, RANBP2, NLRP3, TRIM60, CD53, ERBIN, SELE, FCGR2A, CD22, POLR2F, TRIB2, CRKL, PTAFR, XDH, CSK, IL4R, RELB, SLAMF7, SEMA3A, TULP2

Column: ppat.1012786.s011.xlsx-Tabelle1-Unnamed_2
Genes (1163): MAPK9, DLX3, SHARPIN, ELF5, SIGIRR, JUN, RHBDF2, TRIM49, RAC1, DDX1, HMGB3, AHSG, RACK1, SFTPA2, TBKBP1, USP18, EGR1, NLRP7, IL13, SMARCE1, SIRPA, BIRC5, SIGLEC1, CCDC171, PTMA, IRF4, TP63, SUGT1, CYTIP, TPP2, CORO2A, PKN1, CXCL10, SELENOK, CXCR1, NKIRAS1, TLR5, IKBKB, NUP50, ADIPOQ, SNCA, CARD6, OAS1, MX2, LRRK2, GNAI2, PLEKHA4, PLG, IL37, THRB, CCR3, CEACAM8, CAMP, VENTX, RAD21, KCNJ8, IL5, HMGN2, TRIM14, BIRC3, IL10RB, CEBPB, CEP97, CDK6, NLRP3, S100A8, C3, EIF4A3, RB1, IRF7, NUP133, THBS1, IFNAR2, TXNIP, TAC4, PELI1, CD36, GATA4, IFNA17, NLRP8, AKNA, IFNGR2, ITGA3, NOTCH1, PTGES2, ELAVL1, IFITM2, TNIP3, SERPINE1, TRIM6, LEP, NLRP9, POLR2F, GNAI3, AXL, NLRP4, IFNL1, HCN3, TLR7, PLA2G2A, CAMK2A, BTN3A2, OTUB2, SELE, CFH, RPS6KA5, TRIM67, ELOC, PROCR, RSAD2, CYBB, CCNT1, TUFM, SLC15A4, SRC, APOBEC3F, IL17C, RAE1, BTN3A3, TECPR1, IL12A, C3AR1, RORA, AMFR, ABL1, KPNA5, PTEN, NUP35, CFTR, IL2RB, NFATC3, NUP98, MAPK14, CLEC4D, DEFB103A, BDKRB2, EFNA4, CALCA, TOMM7, CD1D, CD300A, SPON2, WDR62, APOH, HSPA14, GSTP1, GBP6, ARIH1, NUP205, AAAS, RIPK3, PRKACA, SOCS3, SIAH2, MAP1LC3C, CHGA, IRF6, IFI30, JAM3, IFNA21, ISG20, MIF, MOV10, C1R, PLK1, NLRX1, HMGB1, INSIG1, ARL17B, EIF4E2, TRIM65, NKIRAS2, TNFRSF18, STAT6, REL, NUMB, KPNA4, NLRP14, MMP7, GSK3A, FCN2, MSR1, C8A, IRF8, IFI27, FLNA, BTN3A1, GNB2, CCR4, FCGR1A, UBE2N, GPSM1, ORAI1, PSMB8, IL27, ADAM10, TRAF6, CTNNAL1, HLA-E, IL23A, TRIM45, TRIM26, DDX21, NXN, PLSCR1, VASP, TLR1, CDKN2A, STIM1, MFF, HIF1AN, NR4A3, PPARGC1B, FOXA3, GATA6, ABO, GZMM, PPARGC1A, HOXA9, TNFRSF12A, IRAK2, C1S, RAD23A, MS4A8, DHX9, MAFB, IRAK1, NOX1, G3BP1, SNX27, XDH, TRAF1, NR3C1, BCAR1, GRN, CSK, HAVCR2, MID1, KPNA1, S100A9, IMPDH2, ATG12, C7, TSC1, GPR33, HRH4, AVP, LGMN, DNM1L, KPNA2, RCAN1, EHMT2, HMGB2, DEFB4A, IL2RG, YY1, EIF4E, RUNX3, DEFA6, MAPK1, TRAFD1, RXRA, WNT2B, IL17F, HIP1, HDAC1, CD274, RELB, MFN2, CXCL11, NUP43, PIK3CB, ABCA1, ELF1, IFNA2, CTSK, RPS6KA4, TNFSF11, CLEC4E, CCDC88A, CISH, C4B, C1QTNF3, PIK3C3, PTGS2, NPNT, TOLLIP, JAK1, ACHE, VDR, GLI1, ZGLP1, KITLG, CD27, MARCHF5, SACM1L, SEMA3A, TRIM62, CTSS, NUP188, RAB2A, NOS2, ITGB3, RIPK2, C4A, MAVS, KPNA7, CSF2, PMAIP1, ZBTB11, POM121C, EIF4G2, NFKBIZ, SYP, IL25, ZMYND11, IFNB1, C4BPB, TRIM24, CASP6, CD180, USP7, ITGAX, TULP2, DUSP10, FCN3, TLR9, EDIL3, AKAP10, RARRES2, CMA1, IL22RA2, PDCD1LG2, STAT3, RHEB, NOD1, HACE1, FOXO3, CREB1, CAMK2D, SLC2A11, RGS2, IL22, F2RL1, PLCG2, VLDLR, TRPM2, TRIM61, DHX33, PRKRA, WFDC12, IL1R1, SIGLEC15, DDX60L, DPP9, APOBEC3B, GLRX, BCL2A1, LGALS9, NUMBL, TRADD, ACSL6, SMPDL3B, USP2, TAB3, TRIM13, MT2A, TPST1, TET2, BTK, MAP2K4, IL18R1, TRIM25, IRAK1BP1, TAX1BP1, IL1R2, IFNL2, DDX60, MASP2, ANGPT1, RASGEF1B, FZD1, NXPE3, IRAK3, PTAFR, IFNA14, RBCK1, FUT2, BID, GBP2, PTPN1, NUP155, BGN, SLX4, TRIM50, CTSB, TNFAIP3, TNFRSF1A, MAP3K8, IFNA10, ERAP1, IFNA13, CD8A, TRAF5, XBP1, ICAM1, LTBR, PPM1B, UBB, PKLR, LY9, MKNK1, NLRP6, LGALS2, DAB2IP, PQBP1, NAPSA, RETNLB, SIGLEC9, RICTOR, MAP3K12, NCAM1, NUP153, SH2D1A, TIRAP, DDX3X, RELA, SIGLEC6, WNT3A, CXCR2, IL33R, GJA1, MAP2K3, EIF2AK2, ZFPM2, SPI1, RORC, GAS6, CEBPD, NFKBIB, JMJD6, CIITA, MICB, TREM1, TREM2, IL12B, NLRC5, NLRP5, ING4, RPL24, PRKCA, IP6K2, AQP3, STMN1, CCL5, MYH9, UBE2V2, PELI3, BECN1, ARRB2, FCGR2A, FCN1, DUOX1, MFN1, CD5L, FREM1, GAB1, DYNC2I2, DHX36, CXCR4, TRIM7, REST, TRIM66, ATF4, PLTP, CCHCR1, UCHL1, LPCAT2, CD63, UBQLN1, NOTCH4, NUP58, TRPV2, CR2, UBE2W, NR1H2, TRIM60, TRAT1, TNF, KDM4A, MAPKAPK2, CRKL, IFNL3, IKBKG, CDK9, RAVER1, CCR7, OASL, ATG16L1, ABCE1, NEDD4, PSEN2, SPHK1, STING1, LST1, TRIM47, NLRC3, NFKBIE, TICAM2, CD14, PPP4C, IRF5, GRK5, LY96, PIAS1, EFTUD2, CTSG, GBP3, PRKCE, CRP, LRRFIP1, ERBIN, PGLYRP3, PRKN, CIB4, SIVA1, GBP7, PSMD3, ITGAV, EGFR, SLAMF1, IGF1, MTOR, LGALS8, UBC, CASP10, C6, SREBF1, YWHAE, NUP54, TLR4, IFIH1, NUP42, DCN, MAP3K1, CRHR1, TRIM58, AIRE, CASP12, CXCL2, ACAP1, C1QB, TMPRSS2, TRAF3, ZKSCAN1, C5AR2, MAPT, IGF1R, NUP85, PTPRC, IL4, RPL19, TRIM32, MAP2K6, CD300LF, CNOT4, CXCL14, RANBP2, ELANE, RAB11A, OTUD7B, IFIT1, CBL, CGAS, MALT1, F2R, NLRP10, IL19, AZI2, UBD, TRIM15, TNIP1, HDAC11, FSTL1, MARCO, LILRA4, SLAMF9, SMARCA4, KANSL1, DUOX2, TRIM37, RPS19, ITGAM, C5, MMP9, LCN2, FLI1, BST2, ELMOD2, NUP210, RUBCN, STAT5B, EPS8, TNK1, TREML2, LILRA2, TRIM28, CALCOCO2, OPTN, RFTN1, MUC5B, IL18, STAT2, NLRP1, TP53, TSC22D3, DUSP16, ELOB, MAP3K4, TNFRSF1B, CLEC9A, MAP3K3, IL21, PIK3R1, DHCR24, MAP2K1, MX1, IL10, RAG1, SIRT1, NFKBIA, IL1RAPL1, TRIM34, VEGFC, WAS, XIAP, C9, SOCS6, RNF125, PTGES, TRIM55, HAMP, ATG9A, AP3B1, SMAD4, KPNB1, SLAMF8, HSF1, UBE2E1, TPSB2, UBE2L6, GBP5, CFP, PGLYRP4, AIP, SIGLEC8, HSP90B1, OTUB1, LTB4R, HSP90AA1, RUSC1, NTN1, PROS1, RNF5, MBL2, CYBA, PTCH1, CACTIN, IFNA7, CD22, TRIM10, ZBTB32, IFNGR1, SLC6A20, ASCC3, ATF2, PIAS3, PARD3, WNT9B, FLT4, ITGB1, TRIM35, TRIM2, AHR, TRAF2, TRIM29, THBS3, IL15, CAV1, OAS2, IFITM3, BCL11A, PDE12, SIGLEC11, PTK2B, PPP1CA, F2RL2, KIR3DL2, ILF3, CNPY3, ARHGAP15, EPOR, TRIM21, MASP1, IRF2BP1, IRX3, CTSH, ITPR3, SOCS2, SOCS5, IFNA5, P2RY14, CD200, SKP2, TRIM63, CYLD, IL7R, RNF41, FANCC, IDO1, CASP1, LAIR1, VPS45, RIPK1, NFE2L2, SIAH1, UNC5CL, USP4, ZBTB7B, VCAM1, KHSRP, STUB1, CTLA4, RIGI, SAMHD1, DICER1, MST1R, RNF135, IFNG, DEFA1, IL9, ARG1, IP6K1, RNF31, S100A12, CD53, CLEC6A, TIPE2, SDC4, TRIM56, SUMO1, SCARF1, MAPK3, TAB1, APOBEC3G, SLAMF6, C4BPA, ANO6, TCF4, OTUD5, CLEC1B, NFAT5, TREML4, UBA52, CEACAM1, DR1, MAP3K5, DEFA3, TRIM8, BCL2, P2RX7, ELP2, PGLYRP2, HERC5, SFTPD, CTSL, IFI35, NFKB1, JAK3, MAPK8, IKBKE, PRMT1, S100A10, AGER, FBRSL1, FOXG1, NUP62, AMACR, AKT1, NCKAP1L, TLR3, TRIM31, CAMK2G, KDM1A, CFB, TNFSF9, IFNAR1, C8B, NR1H4, CD209, UPK1A, IL4R, FPR2, DDX41, SPINK5, FSCN1, APCS, NDC1, NOXA1, NUP93, MRGPRX2, ATP5PO, IL33, WNT3, TRIB3, NUP37, EDN1, PSMA7, IFNA4, FGF7, PSTPIP1, TCF7L2, ATG5, SLAMF7, TRAIP, SIGLEC10, DEFA4, IRF3, CD300E, LYN, FPR1, NUP107, ZC3H12A, IFIT2, C1QA, AICDA, KPNA3, GP2, UBA7, TMEM65, ANXA4, CEBPE, TLR10, SCN5A, CASP4, SEC13, SIGLEC5, NAMPT, IFNA8, B2M, CARD18, SYK, C8G, UCP2, XRCC6, NFATC4, NOD2, PIAS4, ULK1, IL31, CYP4B1, TAB2, SENP2, ICAM5, IFNA1, SMAD6, PTPN11, CXCR3, IRF1, CLEC7A, PCBP2, TRIM3, DMBT1, RCOR1, RGMA, SNAP23, PIK3CA, IFIT3, NAIP, NUP160, TMED7, TANK, TRIM38, NEU1, IRAK4, TIFA, EIF4G1, CXCL12, STAT4, CALM1, FBXW5, PPIA, OAS3, LGALS3, PGLYRP1, IRF9, POM121, SREBF2, RANBP9, APOBEC3A, COX5B, IFITM1, LRRFIP2, MLST8, SMAD3, IL2, C2, E2F1, EFNA1, NFATC2, NFKB2, IL36R, SOCS1, DEFB103B, PPARG, PRKDC, RGMB, INPP5D, SCAMP5, PTX3, CCR6, CAPRIN1, ABCG1, ZBP1, ANXA1, CASP7, COPS8, CD44, NRIP1, GBP4, ELF4, PPP3R1, STAT5A, HRG, NLRP12, HSPA1A, ANKRD17, CCL2, GSK3B, CCL1, PDE4A, EIF4A1, ITCH, NR1H3, C5AR1, CTSD, MUC4, MTA1, DEFA5, CD46, MAP3K14, SLC39A8, TYK2, BCL3, PURA, TRIM27, TRIM42, MERTK, EIF4G3, LAT, PLXNA4, TRIM36, TRIM22, CSF2RB, MUC1, HP, MUL1, DDIT3, CXCR6, SARM1, NRAS, CLEC4C, BMX, PYCARD, ICOSLG, NLRP2, KAT2B, MMP12, SIGLEC7, TRIM71, EIF4A2, CTCF, HDAC2, EGLN2, BPIFA1, ZFPM1, F11, ZBTB7A, TRIM9, SQSTM1, C1QC, CD37, CAMK2B, TICAM1, BCL10, TRIM17, NUP214, ACKR2, XAF1, PI4K2B, ITGB2, GRK2, TLR8, IL1A, LGALS1, ADCY8, BIRC2, NUP88, ITPR1, COLEC12, STAT1, SLC22A3, RPS27A, MYD88, PRKX, TRIM46, DEFB4B, PPP1CC, ANXA2, EIF4E3, IL6, DEFB1, FOXP4, IL17RE, RNASEL, PCBP1, SFTPA1, TNFSF10, LY86, DUSP1, TOMM70, TRIM68, TLR2, YJEFN3, TRIM48, PRKCD, SCAF11, ZBTB16, MAP3K7, FADD, PML, IFRD1, TNFRSF9, MID2, GBP1, CXCL8, OLFM4, TRIB2, AK5, CLTC, VEGFA, ARF6, CXCL9, HNRNPL, JAK2, CAMKK2, CHUK, SERPINB9, PLCG1, LZTFL1, SLC22A31, IL6ST, MAP2K2, PELI2, PLAUR, IL32, PIAS2, CFLAR, TNFRSF13B, DCD, GOPC, PIN1, FOXA2, ADGRE5, UNC93B1, CCL17, FXR1, SP100, ISG15, AIM2, NOX4, ECSIT, NLRP13, ADAR, ZC3HAV1, IFIT5, CASP8, APOA1, ATP11A, ACE2, ARHGAP27, DLK1, AIMP1, IFNA6, SMAD7, PTPN2, ANAPC4, HSPD1, PDCD1, TBK1, TP73, HMOX1, PRTN3, FLNB, ATF3, DHX58, PTPN6, SEH1L, CNOT8, SLC2A5, SERPING1, FFAR2, PTK2, IFI6, NFIL3, SCARB1, IL13RA1, PACSIN1, HRAS, TLR6, ERN1, MUC20, SRXN1, MAP2K7, PLA2G4A, PIK3AP1, PLEC, CTNNB1, AAMP, CARD9, NLRC4, RAC2, NLRP11, TRIM23, TRIM5, ADRB2, CCNA2, DOCK2, IFNA16, C1QBP, ETS1, XRCC5, IL1RAP, HSPBP1, RNASE7, LGALS4, KLK1, F2RL3, IRF2, HIF1A, TYRO3, PPP3CA, IL1B, SMARCA2, SPP1, IL17A, MEFV, DOK3, IFI16, STAP2, COPS5, ARHGEF38, CARD16

Column: ppat.1012786.s015.xlsx-Tabelle1-Unnamed_1
Genes (5): IRF3, UNC93B1, IFNAR1, IFNAR2, IRF7

Column: ppat.1012786.s020.xlsx-Tabelle1-Unnamed_3
Genes (65): HLA-G, ACSL6, DPP9, DOCK2, FBRSL1, CYP4B1, HLA-B, IFNA10, ELF5, ZKSCAN1, SLC39A8, ABO, PLSCR1, FOXG1, RAB2A, ACE2, IRX3, HLA-DRB1, IL10RB, ZBTB7B, TMEM65, MAPT, ARHGAP27, ATP5PO, HCN3, KANSL1, PI4K2B, TMPRSS2, NPNT, TCF7L2, CCHCR1, SLC2A5, CIB4, SACM1L, ANAPC4, SFTPD, ARHGEF38, FUT2, FOXP4, CEP97, PSMD3, RGMA, LZTFL1, DDX60, NXPE3, IFNAR2, CCDC171, ATP11A, BCL11A, ZBTB7A, HLA-DQA1, JAK1, AK5, SLC22A31, PDE4A, IRF1, NOTCH4, MICB, HIP1, TYK2, AQP3, MUC5B, CSF2, EFNA4, FOXA3
